Paper: PMC4290368
Gene lists read by software from the paper's tables and supplementary files (Rummagene). Names were converted to human gene symbols, whatever the organism studied; row order is not kept.

Column: 13059_2014_557_MOESM1_ESM.xlsx-14-Unnamed_1
Genes (15): ADRA1B, AP1G1, AP2M1, CHRND, CHRNG, CLCN1, FSHR, GABRA1, GABRA6, GABRB2, GABRG2, GTF2A1L, LHCGR, NMUR1, PCLO

Column: 13059_2014_557_MOESM1_ESM.xlsx-16-Unnamed_3
Genes (41): AGBL3, AKAP11, ALDH3A2, ATAD2, BMP2K, C20orf96, CDC20B, CFAP99, CHIA, CPB1, EPB41L1, ERAL1, FHOD1, FOXRED1, GREB1L, HACL1, KCTD8, KIF9, KIRREL1, LGALS3, MPO, NOX5, PLTP, POLE, PRKDC, PROX2, RAB11FIP3, RBM15, RBM24, RNFT2, SCUBE3, SLC27A2, SLC2A11, SLCO1A2, TDRD15, TMC1, TMEM67, TRAF2, UNC13C, UNC13D, ZMYM3
